Paper: PMC4866771
Source: Rummagene, which extracts columns of genes from supplementary tables. Genes are given as human symbols even where the study used another organism, and not in the table's order.

Column: pone.0153784.s008.csv--Unnamed_0; pone.0153784.s010.csv--Unnamed_0; pone.0153784.s005.csv--Nano_ID; pone.0153784.s007.csv--Unnamed_0; pone.0153784.s009.csv--Unnamed_0
Caption: including coefficient, nominal p-value and false discovery rate can be found in S5 and **S6**  The differentially expressed gene testing results for microarray.(CSV)  Click here for additional data file
Genes (400): SAYSD1, DNPH1, BUB3, MMP1, SLC7A7, AGXT, H2AC14, CD38, AHI1, CXCL11, EIF2B2, PRKD1, H2AC8, POLR2I, LSAMP, PBRM1, GPC6, ANGPTL2, INHBA, VDR, IER3IP1, ALDH9A1, CAV1, NSG2, CD177, BSG, IGFBP5, NRG2, G3BP2, BNC2, MYCBP, VEGFA, SPP1, COL1A1, TIMP3, SERINC3, MYOT, HPSE, S100A11, CXCL10, STOX2, RPL37A, DNAJA1, DENND2A, PPL, OAZ1, PRSS23, PHLDA1, TNFRSF11A, SMAD4, POLD2, FOXJ3, CTBP1, MAD2L1, ATP2B4, EIF4A1, NUCB1, TMEM14A, CCT3, TMX1, MRC2, APLP2, SLC4A4, SELENBP1, LCN2, ACKR3, FTH1, MICA, ZEB1, IRAG1, EPHB2, SLC12A2, NME7, COX11, TLE1, CYB5B, PLIN3, WIF1, IGFBP1, PTEN, MMP7, REG1B, FBL, SUMO2, HNRNPA2B1, SLC25A13, IGFBP6, BTF3, MCTP1, ZNF410, RGS5, PRMT1, PWWP3B, CDH1, HIF1A, SRC, PSME1, BMP4, INSIG1, INSIG2, SOX9, DIO2, PCNA, NFIL3, SHISA2, EPOR, DACH1, INSM1, TGFB1, SULF1, RPL27A, AP2S1, OGT, RELA, STRADA, ACTB, COX6B1, GADD45B, MGST3, TGFA, TFG, RPL36A, PDCD11, MS4A12, RPLP2, PRELID1, DNAJC1, PSMB4, NDUFS2, AK1, PTGS2, SLC39A8, TSC22D1, IRAK3, CXCL12, CDH11, NIFK, GSK3B, DNAJB9, LSR, PRTN3, CLDN1, CAVIN1, FZD1, TMX4, WNT5A, PSMC4, PSMD9, FAS, PPP2R1A, CD44, TIMP2, PTGIS, ANXA3, PYROXD1, VCAN, S100A3, ANTXR1, PSMD14, DPYD, EIF2AK2, PDGFC, PLAAT3, BGN, SET, RAB35, HMMR, AMOTL2, SPRY4, PRDX2, RALGAPA2, RFWD3, MYCN, MASP1, APC, SLX4, APOC1, PPP2R2A, CKS2, NRCAM, FN1, KLF7, TNPO1, PARM1, TFF3, SYT17, RPS19, CIRBP, ICAM1, PSMD8, TIMP1, ADO, CDC42, EGR1, TAF7, IL2RB, PIM3, DLGAP5, CCN4, FAP, HS3ST5, PPM1G, LGR5, MRPL12, CD47, TGFBR2, KHSRP, IL2RA, GPR87, RRM2, TTC13, PSMA6, THNSL2, TACC2, CDCA3, STAT5A, COPS5, LRRFIP1, HNRNPM, RCN3, EIF3D, TNFRSF1A, CXCL9, BTRC, SAT1, CLCA4, UQCRC1, THBS3, PLAU, REG1A, TWIST1, NMNAT3, GZMB, CRABP1, RAMP1, MSH6, SNU13, KANK1, HMGA1, PPIB, MAOA, NQO1, MMP2, TYMS, TGFBR1, CLK2, SNAI2, ATXN2, EXT2, CTNNB1, NANOG, ALAS1, AXIN2, FABP1, B4GALT1, DDX3X, GSTM1, MRPL37, NRBP1, PDCD5, H3-3B, RAB27A, UBC, STX7, GREM1, DCN, CCND1, PTPRD, PRRX1, BMP2, OLA1, CSNK2A1, MS4A1, HNF4A, SLIRP, LAMA3, GNAS, MNT, COL3A1, SLC26A1, HOPX, FCGR2B, UGGT1, TCF3, PCK1, PDLIM5, FOXO3, DCTD, XRCC5, NLK, RUNX1, SOAT1, SPARC, SIVA1, CASP3, GTF3C5, TARS1, MMP13, REG3A, FJX1, DACT1, STAP2, COL1A2, PSME2, CXCL16, NFE2L2, GJA1, RPL31, BRD3, EIF3I, COL5A1, PBK, ARB2A, SLC25A30, ACYP2, CALR, CAMTA2, CDC42SE1, RNASE2, RBMS1, THRAP3, NPM1, RBP1, COL12A1, YIPF3, CYFIP2, ASPN, PSMD4, AHNAK2, AXIN1, GMNN, CRKL, APOA5, CHI3L2, SCOC, PDCL, NPAT, MGP, TP53, ZBED4, CSN3, LIF, LOX, ZC3H12A, MYBL2, MORC4, ENTPD6, OSBPL2, NME1, TPM3, ABCC9, RAC1, FOXO1, MDK, CTSC, TBL2, EGFR, FABP7, CCT7, ZBTB20, HNRNPA3, WHRN, TEX11, HES1, FRYL, HSP90B1, CASP6, MXRA8, ATP5MF, IFITM1, STK3, HNRNPC, TXN, MAP3K8, AXL, ETV4, MYC, APOC2, POLR2H, MSH2, PDZK1IP1, RABGGTB, USF2, ATP6V1A, ENG, RPL38, CRIP2, CD109, ESM1, ADAMTS12, DUSP11, PPARA, DPYSL3, TMCC1, H2AZ1, USP9X, HERPUD1, RPS12, RPS11, JUND

Column: pone.0153784.s004.csv--Gene_symbol
Caption: list with gene symbols and the sources of the 414-genes can be found in **S2**  The full list with gene symbols and the sources of the 414-genes for nCounter codeset.(CSV)  Click here for additional data file
Genes (399): COL5A1, KHSRP, NRG2, ACKR3, ATP6V1A, GADD45B, TIMP3, ACTB, GTF3C5, TYMS, SET, COL1A2, SLC4A4, PDLIM5, MMP2, MRC2, FRYL, APC, PSMD8, IRAG1, SELENBP1, SPARC, FOXO1, ANGPTL2, CDH11, HNRNPM, PSMD4, TLE1, WHRN, RAB35, TP53, FOXJ3, GSTM1, LIF, CXCL11, MMP1, TGFBR2, POLR2I, DCTD, STAT5A, PLIN3, PSMD14, PTGIS, IGFBP1, ENG, EIF2B2, VDR, COL1A1, TMEM14A, PSMC4, H3-3B, EIF3D, MYCBP, PDCD5, CTNNB1, TGFA, TFF3, PLAU, OAZ1, FTH1, PCK1, NANOG, MRPL37, RPL31, HSP90B1, GNAS, STX7, OSBPL2, ESM1, TTC13, SLIRP, PPARA, SLX4, NIFK, RBMS1, LSR, SERINC3, RNASE2, PBRM1, MS4A12, TMX1, USP9X, H2AZ1, MRPL12, DUSP11, EGFR, TPM3, INSM1, SOAT1, CASP6, H2AC14, ANXA3, TGFBR1, TNFRSF11A, H2AC8, CD47, CIRBP, HMGA1, AP2S1, IFITM1, BMP2, SPRY4, SLC12A2, PIM3, CLDN1, COX11, DCN, TFG, CALR, CCND1, CDCA3, SLC39A8, FAS, DNAJC1, ATXN2, MYBL2, SLC25A30, PTGS2, CXCL16, AHNAK2, COL3A1, LSAMP, COPS5, MMP13, INSIG2, THBS3, EIF4A1, ABCC9, SYT17, PRELID1, STK3, MCTP1, PPM1G, CRKL, ICAM1, RABGGTB, DNAJA1, CAMTA2, PDGFC, FABP7, ZEB1, STOX2, NDUFS2, PPP2R2A, CSN3, HPSE, NME1, COX6B1, THNSL2, GSK3B, MASP1, HNRNPA3, RRM2, CHI3L2, IGFBP6, DACH1, WNT5A, IGFBP5, EIF2AK2, MS4A1, EXT2, PARM1, RPL27A, PDCL, NLK, ZNF410, SMAD4, CAV1, NMNAT3, ADAMTS12, RAMP1, APLP2, ATP2B4, TBL2, CASP3, PHLDA1, VEGFA, XRCC5, FJX1, FN1, DLGAP5, DNPH1, MYC, OGT, RBP1, MSH6, SLC26A1, EPHB2, GREM1, MICA, TGFB1, LAMA3, CLCA4, REG3A, DENND2A, S100A11, TMX4, HNRNPC, REG1A, AXL, IER3IP1, BMP4, ARB2A, CDC42SE1, CXCL12, PRTN3, MXRA8, GPR87, AK1, JUND, MDK, NQO1, ZBED4, HOPX, SULF1, NRBP1, PWWP3B, TNPO1, DNAJB9, INSIG1, CD109, CCT3, FAP, TARS1, EGR1, RPL37A, SUMO2, CCT7, DPYD, ENTPD6, IL2RA, B4GALT1, SOX9, PBK, HES1, PPL, USF2, PPIB, ALDH9A1, FOXO3, AGXT, ASPN, BTRC, PPP2R1A, RCN3, CYB5B, NSG2, TAF7, ADO, CXCL9, COL12A1, AXIN2, CD177, AXIN1, PDZK1IP1, BRD3, CD38, TCF3, STRADA, PSME2, PDCD11, FABP1, MGST3, GPC6, UBC, BSG, EIF3I, CDH1, LGR5, PSME1, MSH2, CRIP2, BNC2, DIO2, AMOTL2, NFIL3, SRC, PYROXD1, TEX11, PSMD9, SCOC, RGS5, TSC22D1, SAT1, BUB3, PRDX2, IRAK3, SLC7A7, MAP3K8, PTEN, TNFRSF1A, RPL36A, APOC1, LOX, TWIST1, HIF1A, KANK1, PRRX1, CAVIN1, BGN, RELA, ACYP2, CCN4, RAC1, HMMR, MYOT, LRRFIP1, CRABP1, RPS19, UQCRC1, PRKD1, INHBA, TMCC1, CTSC, PTPRD, HNF4A, PLAAT3, MGP, SNU13, ANTXR1, FBL, CXCL10, NME7, HERPUD1, VCAN, OLA1, CYFIP2, MAD2L1, G3BP2, PSMB4, SNAI2, PRMT1, RPS11, APOC2, SLC25A13, HS3ST5, UGGT1, NRCAM, S100A3, POLR2H, GJA1, IL2RB, RPL38, HNRNPA2B1, EPOR, CDC42, GMNN, RFWD3, DDX3X, FCGR2B, AHI1, FZD1, ETV4, WIF1, MMP7, PRSS23, REG1B, PSMA6, BTF3, APOA5, DACT1, NUCB1, STAP2, NPM1, MORC4, KLF7, POLD2, CSNK2A1, CKS2, CTBP1, MNT, TACC2, TIMP2, GZMB, ATP5MF, NFE2L2, CD44, LCN2, RUNX1, MYCN, SIVA1, YIPF3, PCNA, RPS12, RAB27A, RALGAPA2, DPYSL3, SAYSD1, MAOA, THRAP3, TIMP1, RPLP2, ALAS1, CLK2, NPAT, SPP1, ZC3H12A, TXN, ZBTB20
